Source: Rummagene, which extracts columns of genes from supplementary tables. Genes are given as human symbols even where the study used another organism, and not in the table's order.

Genes (7): GHSR, IFT172, ALMS1, RNPC3, GHRHR, GH1, BTK
Column: fendo-10-00602.nxml--Gene_locus
Caption: in addition, variants in three genes involved in, as yet, undetermined pathways were identified (**Table 4**)  Genetic abnormalities identified among 710 patients with OGID syndromesEpigenetic regulator genesNSD1EZH2DNMT3ACHD8HIST1H1EEEDPI3K/mTOR pathway genesPTENPPP2R5DMTORAKT3PIK3CAUndetermined pathway genesNFIXBRWD3GPC3

Genes (10): IL2RG, IKBKB, STAT3, STAT5B, IGF1R, IGF1, IGFALS, PAPPA2, IGF2, GHR
Column: fendo-10-00602.nxml--Gene

Paper: PMC6742727
